Paper: PMC9521740
Gene lists read by software from the paper's tables and supplementary files (Rummagene). Names were converted to human gene symbols, whatever the organism studied; row order is not kept.

Column: fimmu-13-946456.nxml--Gene
Caption: The primer pairs of each gene region and the PCR programs are shown in **Table 1**  The pair primers used for amplifying the DNA fragments in this studyCTLA4CD28PDCD1ICOSTNFSF4
Genes (5): TNFSF4, CTLA4, CD28, ICOS, PDCD1
